Source: Rummagene, which extracts columns of genes from supplementary tables. Genes are given as human symbols even where the study used another organism, and not in the table's order.

Genes (16): GAK, GBX1, SLC30A7, AGBL2, POU2AF1, PITPNM2, ARL17B, TSPAN14, NR1H3, CACNA1S, SIAH3, GNL2, PFDN1, ILK, ARID1B, KANSL1
Column: ALZ-22-e71820-s003.xlsx-Table_S10-Unnamed_9

Genes (177): FMNL1, ANKHD1, AGBL2, ARID1B, HEXIM2, ARL6IP4, CCDC62, TMEM129, DNHD1, MYL4, PACSIN3, STH, ZMAT2, CDK2AP1, MTRFR, GAK, HS3ST5, CCDC92, MTCH2, TMEM242, DCHS1, FZD2, PURA, FAM187A, IK, LRRC37A2, ARHGAP27, ARL17A, MEAF6, SPATA32, GBX1, KIF14, RAPSN, HIGD1B, HOXB2, LYSMD3, WDR55, TFB1M, TPP1, CXXC5, ADGRV1, RILPL2, SBNO1, MADD, PSMC3, PITPNM2, TSPAN14, SNIP1, NMT1, CETN3, SLC4A9, GIMAP7, TIMM10B, ATP6V0A2, ARL17B, NUP160, CKAP5, IPO9, PCDHA6, POU2AF1, MEF2C, CRHR1, ABCF2, PCGF3, GNL2, TMCO6, ACP2, FHIP1B, DDB2, PAIP2, SLC30A7, EFTUD2, TAF10, KDM2B, DNALI1, ANKHD1-EIF4EBP3, RRAGC, KNTC1, CCNH, SHISA4, POU2AF3, HOXB7, PTPRJ, ASCL5, ABCB9, PLEKHM1, EFCAB13, SLC35A4, ANXA11, ARFIP2, EIF2B1, TRIM3, LRRC37A3, SPATA24, GTF2H3, APBB3, KMT5A, GIMAP5, KIF21B, C1QTNF4, WNT9B, SMARCD3, VPS33A, CLIP1, GPR25, TCTN2, TMEM9, HARS2, HARS1, MAPT, TMUB1, UVSSA, ACBD4, RSRC2, CNGA4, ZNF664, PROB1, INAVA, POLR3G, PTPMT1, MLXIP, DDX55, ILK, IDUA, SRA1, DGKQ, SLC39A13, TMEM161B, C17orf58, IGIP, CHPF2, NR1H3, SLC49A3, NDUFS3, NSF, DENR, CYSTM1, CACNA1S, FAM180B, KBTBD4, MPHOSPH9, SMPD1, CAMSAP2, POU2AF2, WNT3, PCDHA3, PFDN1, CCDC43, HBEGF, AGAP3, GOSR2, DBF4B, PRXL2A, KANSL1, HIP1R, FNBP4, MYBPC3, MTF1, DNAAF19, SLC26A1, SPPL2C, HPX, SPI1, NRG2, CSTPP1, MYL5, NDUFA2, OGFOD2, RRP8, APBB1, SIAH3, MBLAC2, CELF1, ZCCHC8, ARHGAP1, LRRC37A, GIMAP4
Column: ALZ-22-e71820-s003.xlsx-Table_S12-Unnamed_2

Genes (179): NSF, DDB2, HIP1R, PAIP2, TCTN2, NMT1, TMEM9, PCDHA6, EFTUD2, GIMAP7, LRRC37A2, APBB3, HARS1, DNALI1, KANSL1, PROB1, PTPMT1, NDUFA2, KIF21B, POU2AF2, WNT3, SLC35A4, CAMSAP2, MYBPC3, PRXL2A, ZCCHC8, GAK, KBTBD4, ARFIP2, SHISA4, ARHGAP1, SLC39A13, CELF1, APBB1, HS3ST5, GOSR2, SPI1, CSTPP1, MAPT, MLXIP, ORAI1, SNIP1, TSPAN14, PCDHA3, RRP8, IDUA, ANXA11, HEXIM2, CCNH, RSRC2, HBEGF, SRA1, PTPRJ, SLC30A7, WNT9B, POLR3G, AGAP3, GNL2, ZMAT2, SMPD1, DGKQ, FAM187A, ASCL5, INAVA, KDM2B, NRG2, CYSTM1, TAF10, FZD2, MEAF6, CNGA4, CACNA1S, ARHGAP27, TPP1, PITPNM2, CXXC5, CDK2AP1, MYL5, CKAP5, RILPL2, ILK, GIMAP4, DBF4B, TIMM10B, NR1H3, DNAAF19, ZNF664, OGFOD2, CLIP1, STH, FHIP1B, DCHS1, PACSIN3, CCDC62, EIF2B1, ARID1B, MBLAC2, ANKHD1, LYSMD3, SLC4A9, UVSSA, LRRC37A3, PLEKHM1, MADD, RRAGC, C17orf58, ATP6V0A2, CHPF2, ABCF2, HIGD1B, SLC49A3, RAPSN, ARL17B, GBX1, ARL17A, CCDC92, ABCB9, KMT5A, CCDC43, MTCH2, MEF2C, SLC26A1, IPO9, IK, GTF2H3, DNHD1, SIAH3, SPATA32, FMNL1, TMEM129, POU2AF1, KNTC1, MTF1, MTRFR, IGIP, AGBL2, GIMAP5, PSMC3, CRHR1, MPHOSPH9, PURA, ANKHD1-EIF4EBP3, PFDN1, SMARCD3, ARL6IP4, RFLNA, ACP2, SPATA24, TMUB1, DENR, TMEM242, GPR25, SBNO1, FNBP4, TRIM3, TFB1M, EFCAB13, KIF14, TMCO6, FAM180B, CETN3, HOXB2, TMEM161B, LRRC37A, PCGF3, ADGRV1, WDR55, HARS2, HOXB7, NUP160, DDX55, POU2AF3, ACBD4, VPS33A, SPPL2C, C1QTNF4, NDUFS3, HPX, MYL4
Column: ALZ-22-e71820-s003.xlsx-Table_S12-Unnamed_3

Genes (660): ACBD4, DVL1, BOLA1, IDUA, CPEB1, HSF2BP, SAR1A, CERS2, SCAPER, GLI4, TRIM8, DUSP8, SHISA5, RGPD2, XRCC6, EXO5, PCGF3, EDC4, RPS20, CKB, ARL17B, GPR37, RRP1B, RPS2, FADS3, EPHB2, BSN, NSRP1, ATP6V0A1, ABCC2, RGS8, MORC2, CFDP1, PRKD3, TFCP2, HIRIP3, MYBPC3, BLOC1S2, CDK5, KLRG1, ZNF17, NAGLU, CCDC102B, LGALS9, CAMK2N2, ANAPC16, CHMP1A, CPEB4, MEIS3, MVB12B, RNF24, KRT86, AHNAK2, NMUR2, PANK1, GARIN1A, CLCN7, NT5DC2, MBD4, AP4M1, KAT8, TMEM175, PRSS36, TMEM50B, HSPB2, FBLN7, ABCB9, EPS8L2, OR3A3, BTG2, CRACR2B, NXNL2, TAF6, DHRS11, PDE12, RNF212, SLC6A4, CSTPP1, MED24, NUDT13, MCM6, BPNT1, ITGA2, SUFU, ACTR1A, SCNN1G, ASCC1, BCKDK, CCDC9, SNX21, SYNGR2, HBQ1, IFITM1, MTO1, CCNO, MPZL3, TMEM59L, CNOT9, MAP4, GRN, COG3, ARFGEF2, SLC5A6, TRIP11, TMEM179, ISL2, FCHO1, HYAL2, CLN8, EPN2, ZNF550, NPY4R2, WNT3, GOLGA8R, PGAM5, C1orf115, SLC16A8, HEXIM1, SLC4A9, EXOG, SSH2, CPSF2, AXDND1, TLR9, GNPTG, STX1B, PSMD4, SSBP4, CDC42BPG, ARHGAP27, SGSM3, OCIAD2, ANXA11, TOP1MT, PKLR, ZNF223, INPP4B, ZFP41, SNX17, NDUFAF3, PSMC3, ARL17A, ECE1, KASH5, WFIKKN1, HAPLN4, SEMA4G, RASSF1, TOP3B, ECM2, FHIP1B, SKOR1, ECE2, TRMO, ATL3, GPAA1, MEIOC, CGREF1, LNP1, TUBGCP6, PTX4, CCDC82, CHI3L1, ELF3, IFITM3, POLL, DOCK10, CDAN1, CTSK, HMGCLL1, ANTXR1, HBZ, EFEMP1, FSHR, CDK5RAP2, NAA80, ASPHD1, PTGES3L, IPO4, DHX30, FAM3C, ITPR3, KRI1, GRINA, RBM26, IL6R, MAP3K14, CSNK1E, ARL6IP4, LRP1, CENPX, PRSS53, C11orf52, DUS2, ABCA2, ADAMTSL3, GDPD3, PPP4C, ZNF337, EFHD1, SETDB1, ZKSCAN1, CSNK1G1, RNF224, TCF25, NDST2, GLCCI1, RFT1, JAK1, MYO5B, SPAG4, DSTYK, NBPF19, LITAF, SPNS1, OGFOD2, NR1H3, SPATC1, PROS1, ACVR2B, NEMP2, CEP170, SLC39A12, ITGA11, CREM, LRRC37A2, HIC2, DNALI1, IKZF3, PLA2G6, ZC3H6, ADIPOR2, C11orf91, OSBP2, SCARB2, KAT2A, DCSTAMP, TTI2, ADORA3, ACP2, BAP1, TLNRD1, PLD5, GNA12, LOC124906892, CDC25A, IQCB1, MOB2, AP4S1, MEF2C, DCAF10, FCHO2, NMI, SLC4A11, CPLX1, LRRC37A, ANGPT1, AKIP1, RHOG, AXIN2, KRT81, TBCB, NRBP1, CPA6, TOMM6, CASKIN2, CARMIL1, SNRPD2, KIF21B, TMC5, ZNF623, EPB41, CHMP7, COX6A1, TEFM, OIT3, DPAGT1, EAF2, CHD8, SRP14, UGGT1, GIPC1, WDR73, ZNF283, MECR, NPIPB13, TECPR2, MVK, TSEN54, APOBR, NACA, B4GALNT1, CRHR1, PCDH10, VPS28, CORO6, SELENOO, PRR13, LRRC57, FRYL, MAIP1, IFNGR2, PUF60, LATS1, TNNT1, KCTD15, OPA3, ANKRD63, MIER1, WDR55, TRPC1, IFNAR2, CCSER1, CDKN2D, NINJ1, NOL11, CASQ1, HYCC1, SPPL2C, IP6K2, RCN2, ASB14, MESP1, DDB2, EFEMP2, ZNF607, GAL3ST2, FAM43A, KLHL22, NDUFB4, WBP2, AFP, KPTN, KANSL1, ALG3, PCIF1, ZBTB32, LRATD2, NOLC1, IGF2, NDUFB8, AHCTF1, MADD, CSTA, GNPTAB, ECD, APOBEC3B, ZNF696, LPL, KDM1B, GMCL1, MYL7, MAP1LC3A, SLC33A2, ERAL1, MICAL2, COPRS, GINM1, PLCG1, FNBP4, EIF2AK2, SLC49A3, DYDC2, EFS, SPG21, MCL1, LMBRD2, NUP160, CDK5RAP3, WDR12, CAMK2B, SLC5A7, EVPL, NCOR2, CNGA3, ZNF48, EPS15, RNF11, TFAP2E, SPSB1, MAP1S, RIGI, SVEP1, GGA3, NAGS, MRPL24, PIGO, CARD14, CD55, ZNF285, SLC47A2, MAP3K11, GIMAP7, PNPO, ATG4B, SLC25A13, NPEPPS, PCDHB2, SAMD11, NKPD1, DHRS13, SOAT1, QRICH1, WDHD1, CYP4F3, SLC35A3, UBE3B, SELENOP, BMERB1, KLC3, HS3ST5, CDK7, GALK1, R3HDM1, TSPAN5, PDXDC1, BTN2A2, FMNL1, NUPR1, SLC20A1, MED30, IGFALS, RBM43, MPZL2, KCNH2, RXFP4, COQ6, POLM, NPIPB7, SLC35G2, TRIM36, DYNC1I1, DDX10, LILRA6, PDCD6IP, ACTR8, HOXB2, SARAF, SLX1B, SLC39A13, A3GALT2, TOP3A, CREB3L4, ADORA2B, ZNHIT3, AGPS, ZXDC, PMS1, FRRS1, ARHGEF10, BLNK, MRPL43, B3GAT3, SULT1A2, TMEM43, MAPT, ERAP2, SLC25A17, POLDIP2, PCP4L1, NOCT, RHPN1, RASL11A, C12orf60, ZNF69, RASL10A, SEMA3B, IWS1, DKK1, EPS15L1, FDX1, FAM241A, ARMH1, GTF2IRD2, PACRG, USP37, HEY2, TREX1, TMEM144, KMT5A, ATP2A1, STX17, CCDC78, DIAPH1, C17orf113, EIF2AK3, VASH2, PTPRJ, MZT2A, SULT1A1, STAC3, RNPEP, ASPH, DEPTOR, SOD3, KIF26A, SS18L2, STAT5A, IFRD1, BRK1, PDIA6, SNN, RPS18, NUFIP2, STRN, LMBRD1, POU3F2, LAMC3, H1-0, SEPTIN9, GPX1, VIT, TBC1D13, TMEM167B, XKR4, CHP1, BBS4, PVRIG, CHRND, CENPV, ZNF362, ELAVL2, ARHGAP9, PICK1, CCDC183, C1orf52, RIT2, NCOR1, DLL1, PTGR3, SMIM12, TNFRSF6B, PREX1, ETFA, PGAP2, KCNJ8, PHF13, ZFP91, YPEL3, MED29, NPIPB9, POU2F2, AFG2A, ILF3, RPL31, SLC5A10, LLGL2, RWDD4, SMCR8, TERF2, THUMPD3, PERM1, CACNG5, ZNF697, ZNF638, MLLT11, PCLO, NCSTN, GPR25, SLC35F6, SLC35B4, ARNT, WNK2, IL23A, GOLT1A, KCNH4, TTBK2, PSD4, RIN1, NFS1, ING5, EEF1AKMT3, SDHAF4, ADSL, EDEM2, RAPSN, SLC5A2, FAM149B1, COL7A1, PPFIA1, SLCO1A2, EFCAB5, BLTP3B, CDC23, COMMD8, ZFP82, NMB, NLRP6, SBNO1, EPHB6, PDCD2L, PPP4R1, HERC3, DNAAF9, TRIQK, IK, UBR5, CRABP2, CALCB, DRC9, S1PR5, TEN1, PEX5, CABP4, MAP10, DYNLT5, TEKTIP1, EFL1, WDR24, ADAM11, ARHGAP1, ICA1L, PRXL2A, IKBKB, PTPMT1, ZNF669, NSF, KRT13, HSPBAP1, MARS1, SMPD3, MAP7D1, ZNF689, CELF1, BECN1, HHIPL1, CDK3, SLC66A1, PCDHA3, AGAP5, NIPAL3, PPHLN1, SEMA3E, LAT, ITGAX, PLEKHM1, CD86, NME2, DBP, RMDN3, SPDL1, GIPR, CENPK, KTN1, CCDC50, RIOX2, CSPG5, N4BP2, GSDMB, MRGPRF, SLC34A3, CCDC30, PI4KA, CIMIP2A, GGNBP2, MPV17L2, PLPPR2, SNRNP35, APOC4, DEPDC4
Column: ALZ-22-e71820-s003.xlsx-Table_S15-Unnamed_1

Genes (660): HOXB2, CAMK2N2, RNF212, GARIN1A, ZKSCAN1, NBPF19, NCOR2, ANXA11, LAMC3, MYL7, BLTP3B, ASPHD1, THUMPD3, ANAPC16, ZNF223, ATL3, GPR37, GGA3, ADSL, DUSP8, DRC9, RGPD2, PIGO, PLPPR2, DVL1, IFITM1, FAM3C, MLLT11, IKZF3, KCNH4, POU2F2, STRN, ZNF283, MED30, SLC35G2, PLCG1, TMEM43, NAGS, VASH2, CARMIL1, SDHAF4, PCIF1, STAT5A, PHF13, CDK7, SOD3, EFS, MAP3K11, PPFIA1, MOB2, IFITM3, PGAP2, POU3F2, IFNGR2, BBS4, ZNF69, ZNF638, PI4KA, BTN2A2, CHP1, HSF2BP, AFP, UBR5, CABP4, SPDL1, SHISA5, IKBKB, MRPL43, RPS20, EDEM2, CDKN2D, KLC3, PREX1, SARAF, HIRIP3, DBP, OCIAD2, CDK3, ADAM11, JAK1, GPX1, ISL2, NPIPB7, ZNF623, ZNF17, TNFRSF6B, ITPR3, NACA, MCL1, KLRG1, ZNF696, ARHGAP9, KAT2A, SBNO1, CDC25A, CPLX1, ZC3H6, ABCA2, RHOG, STX17, CRABP2, BTG2, ECE1, ZFP91, CCNO, LMBRD2, CPSF2, GNA12, TBC1D13, MAPT, SPPL2C, SLC20A1, IPO4, NFS1, ASPH, SCAPER, KANSL1, MAP1S, CELF1, KLHL22, ITGAX, ETFA, CIMIP2A, NUP160, WNK2, OPA3, FCHO1, WNT3, EPS15, LRRC37A, MAP7D1, TMEM167B, DYNLT5, FBLN7, LNP1, ADAMTSL3, SNN, SYNGR2, ELAVL2, FMNL1, ANGPT1, NCSTN, LILRA6, AXIN2, TOP1MT, MYBPC3, CREB3L4, MZT2A, DKK1, CHI3L1, DDB2, ACP2, SS18L2, COPRS, TEFM, DYDC2, NDST2, SLC49A3, GPAA1, LRRC57, DHX30, SNRNP35, ZNF669, COG3, VPS28, TLR9, PDE12, NMB, LITAF, SLC34A3, CSNK1G1, TTBK2, MRPL24, PNPO, ZNF285, TFCP2, ASCC1, AKIP1, MEIOC, CSTA, NSF, QRICH1, XKR4, CCDC9, SLC33A2, NR1H3, MPZL2, IQCB1, UBE3B, MORC2, DCAF10, MESP1, RIT2, ECD, RBM43, ING5, LLGL2, DHRS11, ARHGEF10, MVK, AGAP5, GIPR, CEP170, EXOG, CPA6, C11orf52, GRN, PANK1, CENPK, MIER1, AP4M1, PRXL2A, EFL1, SLC6A4, KRT86, BLOC1S2, NKPD1, SMIM12, HAPLN4, ARHGAP1, NXNL2, CCDC30, IP6K2, CCDC50, ANTXR1, PPHLN1, GTF2IRD2, CASKIN2, CPEB1, LPL, TEKTIP1, DIAPH1, ACTR1A, ARL17A, MRGPRF, TRIP11, SSBP4, NME2, NEMP2, MAP1LC3A, MED29, RIN1, TNNT1, USP37, SPG21, SULT1A1, BRK1, KPTN, MYO18A, TOP3B, IGF2, PROS1, ASB14, S1PR5, RRP1B, ECM2, MTO1, LRRC37A2, BOLA1, SLC4A11, ZNF550, NDUFAF3, CASQ1, FHIP1B, PPP4C, NOLC1, MEF2C, GLI4, GAL3ST2, R3HDM1, ARL17B, VIT, PALM2AKAP2, CKB, CCDC102B, PCDHB2, ADORA2B, CSTPP1, CDK5, CDC42BPG, SNX21, ZNHIT3, CRHR1, GRINA, CLN8, CHD8, NUDT13, RAPSN, HEY2, CENPX, SUFU, EPHB2, LATS1, EFEMP2, RPL31, TAF6, TMEM179, LRP1, KCNJ8, ARL6IP4, BLNK, MBD4, IL6R, ZNF385C, TTI2, EFHD1, RNF24, ABCC2, IK, SLC16A8, SOAT1, APOC4, SMPD3, TOMM6, TMC5, KTN1, RNF224, MVB12B, CRACR2B, HBQ1, TRMO, TLNRD1, TRPC1, PCLO, SEMA3E, DSTYK, RMDN3, SPSB1, PSMC3, GALK1, BAP1, RHPN1, CHRND, PTPMT1, PRSS36, POLM, AHNAK2, AXDND1, RGS8, CNOT9, SLCO1A2, BMERB1, EPHB6, OSBP2, IL23A, NUFIP2, GIMAP7, MAP3K14, MRM1, HBZ, CERS2, BECN1, PTGES3L, DHRS13, ATP2A1, SNRPD2, PGAM5, BPNT1, RIOX2, C12orf60, SLC5A6, POLDIP2, SEPTIN9, NIPAL3, LMBRD1, DYNC1I1, SLC39A13, SLC35F6, FSHR, ATG4B, SULT1A2, PLD5, MAP10, PRKD3, PKLR, RNF11, PSD4, CYP4F3, ERAL1, EPS8L2, CD55, KRI1, RASL10A, KIF26A, SLC4A9, STAC3, SGSM3, NSRP1, CGREF1, ZNF337, ICA1L, CORO6, INPP4B, SAR1A, OIT3, PRSS53, A3GALT2, UGGT1, MAP4, RPS2, SEMA4G, SLC47A2, SAMD11, CDAN1, RASL11A, EPN2, ITGA11, PCP4L1, DCSTAMP, SPNS1, FRYL, EPS15L1, NDUFB4, GOLT1A, KASH5, NOCT, GPR25, PLA2G6, LGALS9, H1-0, IDUA, FAM43A, CACNG5, CDK5RAP2, ACBD4, CDK5RAP3, SMCR8, FRRS1, GIPC1, PSMD4, FAM241A, NUPR1, NMI, PDIA6, KDM1B, WDR73, NRBP1, HSPBAP1, PTX4, C1orf115, TERF2, ERAP2, HYAL2, LAT, C1orf52, ZXDC, ATP6V0A1, SLC39A12, APOBEC3B, NMUR2, NOL11, SELENOO, WDR55, SRP14, PPP4R1, RCN2, ABCB9, BSN, IFRD1, TBCB, PUF60, EDC4, RNPEP, FAM149B1, GLCCI1, HMGCLL1, CALCB, N4BP2, DEPTOR, NCOR1, APOBR, PCGF3, MPZL3, TUBGCP6, WDHD1, WDR24, RXFP4, OGFOD2, HHIPL1, ZNF362, CCDC183, ANKRD63, AFG2A, PDXDC1, EXO5, CSPG5, CD86, HYCC1, DLL1, GDPD3, RFT1, CPEB4, SLC66A1, SLC5A10, SCARB2, NAGLU, CHMP1A, PMS1, MYO5B, ECE2, NINJ1, C11orf91, TRIM8, GGNBP2, TMEM59L, SEMA3B, MED24, SETDB1, KAT8, CLCN7, ALG3, RIGI, KCTD15, PVRIG, HSPB2, CCDC78, KRT81, B4GALNT1, TFAP2E, DNAAF9, KMT5A, ZFP41, AGPS, TECPR2, DUS2, TMEM50B, HERC3, SPATC1, TSEN54, NPEPPS, DDX10, IWS1, OR3A3, SLC25A13, CREM, SLC5A2, TCF25, PDCD6IP, ARNT, CHMP7, SLC35B4, EIF2AK2, PEX5, NPY4R2, FDX1, FCHO2, IGFALS, ZBTB32, CFDP1, SKOR1, POLL, PRR13, ACVR2B, SPAG4, COMMD8, SLX1B, AHCTF1, CDC23, CENPV, MPV17L2, PACRG, NLRP6, TOP3A, EFEMP1, COQ6, NPIPB9, TRIQK, COL7A1, ZNF607, DOCK10, B3GAT3, SVEP1, SNX17, XRCC6, ELF3, EFCAB5, DEPDC4, GNPTAB, CTSK, MADD, RBM26, SLC35A3, SELENOP, MEIS3, BCKDK, YPEL3, CCSER1, TREX1, SLC25A17, ACTR8, NDUFB8, ZFP82, DPAGT1, RPS18, EVPL, RWDD4, GMCL1, ILF3, GINM1, PLEKHM1, CARD14, AP4S1, TRIM36, KIF21B, KCNH2, EPB41, CAMK2B, CCDC82, TSPAN5, SLC5A7, GOLGA8R, ARFGEF2, ZNF48, PCDH10, GNPTG, ARMH1, MAIP1, WDR12, ADORA3, HIC2, ADIPOR2, RASSF1, NT5DC2, HEXIM1, PCDHA3, ZNF689, WBP2, NPIPB13, ARHGAP27, WFIKKN1, SSH2, STX1B, PERM1, IFNAR2, MECR, LRATD2, COX6A1, ZNF697, ITGA2, KRT13, CNGA3, MCM6, HS3ST5, EEF1AKMT3, PTGR3, FADS3, EIF2AK3, TMEM175, FNBP4, CSNK1E, EAF2, GSDMB, TEN1, PICK1, MICAL2, PTPRJ, DNALI1, TMEM144, PDCD2L, SCNN1G
Column: ALZ-22-e71820-s003.xlsx-Table_S15-Unnamed_2

Paper: PMC13554997
